Paper: PMC13550042
Gene lists read by software from the paper's tables and supplementary files (Rummagene). Names were converted to human gene symbols, whatever the organism studied; row order is not kept.

Column: 11033_2026_12691_MOESM1_ESM.docx-0-Gene
Genes (7): COL1A1, ACTA2, HMOX1, GAPDH, CD36, PPARA, NOX4
